Paper: PMC4357615
Source: Rummagene, which extracts columns of genes from supplementary tables. Genes are given as human symbols even where the study used another organism, and not in the table's order.

Column: dddt-9-1379.nxml--Formulation; dddt-9-1379.nxml--Formula
Caption: showed higher correlation coefficient (r) compared with first-order and Higuchi’s square-root of time equations (**Table 4**)  Kinetic treatment of the orodispersible tablet formulations of carvedilolZero-orderF1F2F3F4F5F6F7F8F9F10F11F12F13F14F15
Genes (10): ATP5PF F9 F11 F5 F10 F2 F3 F8 F12 F7
